Paper: PMC8599450
Source: Rummagene, which extracts columns of genes from supplementary tables. Genes are given as human symbols even where the study used another organism, and not in the table's order.

Column: mmc5.xlsx-JR_published_signatures-Table_S5_List_of_genes_in_T_cell_specific_expression_signatures_related_to_Figure_6
Caption: al., 2021 and are likely tumor-reactive (Duhen et al., 2018; Simoni et al., 2018) (**Table S5**)  Table S5. List of genes in T cell-specific expression signatures, related to Figure 6
Genes (41): ACTN4 ANXA2 ATP2B4 CCL3 CCL4 CCL5 CD200 CHST11 CST7 CTLA4 CTNNA1 DGKH DUSP4 E2F2 GRAMD1B GZMB GZMK H4C2 HAVCR2 IFNG IRF4 ITGB1 LAG3 LYST MCM4 NIBAN1 NUSAP1 PIF1 PLK4 PRDM1 PTPRJ RGS1 RGS3 SEMA7A SLAMF7 STMN1 TNFRSF1B TNFRSF9 TRAF5 XCL1 ZEB2

Column: mmc5.xlsx-JR_published_signatures-Unnamed_1
Caption: al., 2021 and are likely tumor-reactive (Duhen et al., 2018; Simoni et al., 2018) (**Table S5**)  Table S5. List of genes in T cell-specific expression signatures, related to Figure 6
Genes (32): CD27 CD7 CD82 COTL1 CTLA4 CXCL13 CXCR6 DNPH1 DUSP4 ENTPD1 FABP5 FKBP1A GALM GZMB ITM2A LAG3 PARK7 PDCD1 PHLDA1 PRDX5 PSMD8 RAB27A RBPJ RGS1 RGS2 SAMSN1 SIRPG SIT1 SNRPB STMN1 TNIP3 TPI1

Column: mmc5.xlsx-JR_published_signatures-Unnamed_2
Caption: al., 2021 and are likely tumor-reactive (Duhen et al., 2018; Simoni et al., 2018) (**Table S5**)  Table S5. List of genes in T cell-specific expression signatures, related to Figure 6
Genes (29): AKAP5 CCL3 CD27 CD7 CSF1 CTLA4 CXCL13 DGKH ENTPD1 FAM3C GALNT1 GBP2 HAVCR2 IFNG ITGAE KIR2DL4 LAG3 LYST MYO7A PAG1 PDCD1 PHLDA1 PTMS RAB27A RDH10 SNAP47 TNFRSF1B TNFRSF9 TNS3

Column: mmc5.xlsx-JR_published_signatures-Unnamed_3
Caption: al., 2021 and are likely tumor-reactive (Duhen et al., 2018; Simoni et al., 2018) (**Table S5**)  Table S5. List of genes in T cell-specific expression signatures, related to Figure 6
Genes (28): ACP5 AHI1 ALOX5AP CARD16 CTSW CXCL13 CXCR6 ENTPD1 FKBP1A GALNT2 GEM GNLY GOLIM4 GZMB HAVCR2 ITGAE JAML KRT86 LAYN PRF1 SLA2 SNX9 SYNGR2 TIGIT TNFRSF18 TNFRSF9 VCAM1 ZBED2

Column: mmc5.xlsx-JR_published_signatures-Unnamed_4
Caption: al., 2021 and are likely tumor-reactive (Duhen et al., 2018; Simoni et al., 2018) (**Table S5**)  Table S5. List of genes in T cell-specific expression signatures, related to Figure 6
Genes (81): ACP5 ANXA5 APOBEC3C ATP6V1C2 BST2 CCL3 CCND2 CD27 CD38 CD63 CD7 CD82 CDK2AP2 CKS2 COTL1 COX5A CTLA4 CTSD CXCL13 CXCR6 DDIT4 DNPH1 DUSP4 DYNLL1 ENTPD1 FABP5 FASLG FKBP1A GALM GPR25 GZMB HAVCR2 HLA-DRA HLA-DRB5 HMGN1 IDH2 IFI35 IFNG IGFLR1 ISG15 ITGAE ITM2A KRT81 KRT86 LAG3 LAYN MYO7A NDFIP2 PARK7 PDCD1 PDIA6 PHLDA1 PRDX3 PRDX5 PSMB3 PSMC3 PSMD4 PSMD8 PTTG1 RAB27A RANBP1 RBPJ RGS1 RGS2 SAMSN1 SARDH SIRPG SIT1 SNAP47 SNRPB STMN1 SYNGR2 TIGIT TNFRSF18 TNFRSF1B TNFRSF9 TNIP3 TOX TPI1 UBE2L6 VCAM1

Column: mmc5.xlsx-JR_published_signatures-Unnamed_5
Caption: al., 2021 and are likely tumor-reactive (Duhen et al., 2018; Simoni et al., 2018) (**Table S5**)  Table S5. List of genes in T cell-specific expression signatures, related to Figure 6
Genes (204): ABLIM1 ACTN1 ADPRM AIF1 ANAPC16 ANP32B APEX1 ARGLU1 ARHGAP15 ARHGAP45 ARLN ATM ATP6V1G1 ATXN7 BACH2 BEX3 BIRC3 BTF3 C1orf162 C1orf56 CA6 CAMK4 CARD10 CARS1 CASP6 CCR7 CD55 CD8B CDC42SE1 CDK5RAP3 CEACAM21 CHMP7 CIAPIN1 CLNS1A CNST COX4I1 COX6C CRTC3 CTC1 CUL9 DARS1 DGKA DMAC1 DOCK10 DPH5 DSEL EEF1A1 EEF1B2 EEF1D EEF1G EEF2 EIF2S3 EIF3E EIF3F EIF3L EIF4A2 EIF4B EIF5A EPHX2 ESYT2 FAM107B FAU FBL FBXO32 FCMR FLT3LG FOXP1 FTL FXYD5 FYB1 GIMAP1-GIMAP5 GIMAP5 GIMAP7 GLG1 GNL3 GPR155 GTF3A HAPLN3 HINT1 HNRNPA1 ICAM2 IL6R IL6ST ITGA6 LARS1 LDHB LDLRAP1 LEF1 LEFTY1 LEPROTL1 LGALS3BP LIMD2 LIMK2 LRRC75A LRRN3 LSR LUC7L3 MAL MCMDC2 MDN1 MFNG MGAT4A MKRN1 MLXIP MSL3 MTERF4 MYC NAA16 NACA NAP1L1 NBDY NDFIP1 NELL2 NIPAL3 NOP53 NOSIP NPAT NPM1 NSMCE1 NUCB2 NUCLEOLIN OXNAD1 PABPC1 PASK PCED1B PDE3B PDK1 PFDN5 PGGHG PIK3IP1 PIM2 PLEKHB1 PLSCR3 PNISR POM121 PPP1R2 PRDX2 PRKCA PRMT2 PRR29 PSIP1 PYCR2 RACK1 RAPGEF6 RASGRF2 RASGRP2 RCAN3 RGS10 RIC3 RIPOR2 RNF138 RSL1D1 SAMHD1 SARAF SATB1 SCML4 SDR39U1 SELENOH SELL SERINC5 SF1 SGTB SLC12A7 SLC25A45 SLC7A6 SMDT1 SNRK SNURF SORL1 SPTBN1 SRSF5 SRSF6 ST13 ST3GAL1 ST6GAL1 STK38 STMN3 STX16 TCF7 TESPA1 THEM4 TLE5 TMEM123 TMEM131L TMEM204 TMEM243 TMEM63A TNRC6B TOB1 TOMM7 TPP2 TPT1 TRABD2A TRAF3IP3 TRAPPC6A TRNT1 TXK TXNIP U2AF1L4 UBA52 UBE2G2 UBQLN2 UXS1 UXT

Column: mmc5.xlsx-JR_published_signatures-Unnamed_6
Caption: al., 2021 and are likely tumor-reactive (Duhen et al., 2018; Simoni et al., 2018) (**Table S5**)  Table S5. List of genes in T cell-specific expression signatures, related to Figure 6
Genes (544): ABCA2 ACOT7 ACP5 ACP6 ADAM19 ADAT2 ADCY3 ADRB1 AFAP1L2 AFMID AGFG1 AGMAT AHI1 AIFM2 AKAP5 ALDH3A2 AMZ1 ANKRD35 ANLN APOBEC3B APOBEC3C ARHGAP11A ARHGAP11B ARHGAP19 ARHGEF12 ARL3 ASB2 ASF1B ASPM ATAD2 ATAD5 ATN1 ATP8B4 ATP9A AURKA AURKB BARD1 BARX2 BATF BCAT1 BEND4 BIRC5 BLM BLOC1S1 BMERB1 BRCA1 BRCA2 BST2 BTLA BTNL8 BUB1 BUB1B C1QL1 C21orf58 CAMK1 CARD16 CCDC141 CCDC34 CCL23 CCL3 CCNA2 CCNB2 CCNE2 CCNF CCNI2 CCR1 CCR5 CD109 CD200 CD200R1 CD27 CD38 CD70 CD72 CD79B CD80 CD82 CD86 CDC20 CDC25A CDC25C CDC45 CDC6 CDCA2 CDCA3 CDCA5 CDCA7L CDCA8 CDK1 CDK5 CDKN2C CDKN3 CDT1 CDYL2 CEND1 CENPA CENPE CENPF CENPH CENPK CENPL CENPM CENPN CENPO CENPP CENPQ CENPU CENPW CEP15 CEP152 CEP55 CERS6 CHAF1A CHAF1B CHEK1 CHEK2 CHN1 CHRNA5 CHST12 CHST2 CIT CKAP2L CKS1B CLN6 CLNK CLSPN COL6A3 COL9A2 COPRS CPA5 CPAP CPNE2 CRIM1 CSGALNACT1 CTLA4 CXCL13 CXCR6 CYBRD1 DAB2IP DAPK2 DARS2 DBH DEPDC1 DEPDC1B DERL3 DGKH DHFR DIAPH3 DIXDC1 DLGAP5 DNA2 DNMT3A DNMT3B DNPH1 DSCC1 DSN1 DTL DUSP16 DUSP4 DYNC2I2 E2F1 E2F2 E2F7 E2F8 ECT2 ELAPOR1 ENTPD1 ERI1 ESCO2 ESPL1 ETV1 ETV7 EVC EVC2 EXO1 EXOSC9 EZH2 FABP5 FAIM2 FAM111B FAM163B FAM184A FAM3C FANCD2 FANCG FANCI FANCL FASLG FBXO10 FBXO2 FBXO43 FBXO5 FDXR FEN1 FIRRM FKBP1A FKBP1C FLT1 FNDC9 FOXM1 FSD1 FUT8 GADD45G GALNT1 GALNT2 GEM GFOD1 GGCT GGH GINS1 GINS2 GLDC GNA15 GNG4 GOLIM4 GPD2 GPR137B GPR25 GSTM1 GTSE1 GTSF1L GZMB H1-5 H2AC14 H3C2 H3C3 H4C3 HAVCR1 HAVCR2 HDIP1 HECTD2 HELLS HIVEP1 HJURP HLA-DMA HMGB2 HMMR HMOX1 HTRA1 ICOS IFI27L1 IFITM10 IFNG IGFLR1 IKZF4 IL10 IL13 ILDR1 INCENP INPP1 INPP5F IRF5 ITGA2 ITGAE ITGAX JAKMIP1 JMJD4 KCNK5 KCNN4 KIF11 KIF14 KIF15 KIF18B KIF20A KIF20B KIF23 KIF2C KIF4A KIF7 KIFC1 KIR2DL4 KLF7 KLHL2 KNTC1 KRT86 L1CAM LAG3 LAYN LCAT LIG1 LIMA1 LIMS1 LMCD1 LRRC20 LRRN3 LXN MACIR MAD2L1 MAP4K3 MAPK11 MAST4 MATCAP1 MCM10 MCM2 MCM3 MCM4 MCM5 MCM7 MCM8 MELK METTL8 MFGE8 MINPP1 MIS18A MKI67 MND1 MPST MSI2 MT1F MTFR2 MTHFD1 MTMR8 MYB MYBL2 MYL6B MYO1E MYO5B MYO7A NAALADL1 NAB1 NBL1 NCAPG NCAPG2 NCAPH NCS1 NDC80 NDFIP2 NDUFA7 NEBL NEIL3 NEK2 NFIL3 NHS NINJ2 NIPAL4 NPDC1 NR5A2 NRM NT5DC2 NTHL1 NTRK1 NUDT1 NUDT10 NUDT8 NUF2 NUSAP1 OAS1 OGG1 ORAI3 ORC1 ORC6 P2RY1 PAM PAQR4 PARK7 PARPBP PCED1B PCTP PDCD1 PDE7B PDGFA PDLIM4 PDLIM7 PHEX PHGDH PHLDA1 PHTF2 PIF1 PITPNM2 PKIA PKMYT1 PKN3 PLAGL1 PLK1 PLK4 PMCH POC1A POGLUT2 POLA2 POLD1 POLE2 POLQ POLR1E PON2 PON3 PRC1 PRDM1 PRKAR1B PRR11 PRRG4 PTGIS PTMS PTPRK PTPRN2 PTTG1 PXMP2 RAB27A RAB38 RAB3GAP1 RACGAP1 RAD51 RAD51AP1 RAD54L RASGEF1A RBPJ RDH10 REC8 RECQL4 REEP2 RFC2 RFC3 RFC4 RFX2 RFX7 RGS1 RGS13 RGS2 RGS4 RHNO1 RIBC2 RMI2 RNASEH2A ROGDI RRM2 RUMY1 RUMY2 RUMY4 RUNX2 RYR1 RYR2 S100PBP SAC3D1 SAPCD2 SARDH SCCPDH SECTM1 SEMA4A SERP2 SFXN2 SGPP2 SH3BGRL2 SHC4 SHCBP1 SHMT2 SIRPG SKA1 SKA2 SKA3 SLC16A11 SLC1A4 SLC25A10 SLC25A35 SLC27A2 SLC29A1 SLC2A8 SMC2 SMC4 SMIM10 SMIM43 SNAP47 SNX8 SNX9 SOX4 SPAG5 SPATS2L SPC24 SPC25 SPDL1 SPRY1 SQLE SRGAP3 STAM STAMBP STIL STMN1 SUOX SUV39H2 SYNE3 SYNGR3 TBC1D4 TCF19 TIAM1 TIAM2 TIGIT TIMD4 TIMELESS TK1 TMED8 TMEM106C TMEM121 TMEM14C TMEM53 TMPO TMPRSS3 TNFRSF18 TNFRSF9 TNFSF10 TNFSF4 TNIP3 TNS3 TOP2A TOX TOX2 TP73 TPX2 TRAIP TRIP13 TROAP TSC22D1 TSHZ2 TSPAN17 TSPAN5 TTC24 TTK TTN TTYH3 TUBB TYMS UAP1L1 UBE2C UBE2T UHRF1 USP18 UTS2 VCAM1 VDR WDHD1 WDR62 WDR76 WIPF3 YEATS4 YPEL2 ZBED2 ZBTB32 ZBTB46 ZC3H12C ZMIZ1 ZNF282 ZNF304 ZNF367 ZNF563 ZNF79 ZNRF1 ZWINT

Column: mmc5.xlsx-JR_published_signatures-Unnamed_7
Caption: al., 2021 and are likely tumor-reactive (Duhen et al., 2018; Simoni et al., 2018) (**Table S5**)  Table S5. List of genes in T cell-specific expression signatures, related to Figure 6
Genes (427): A2M AASS ABCA5 ACHE ACSS2 ADAMTS10 ADARB1 ADCY9 ADD3 ADRB2 AGPAT4 AGTPBP1 AHNAK AMY2B ANK3 ANKEF1 ANKRD42 ANO10 ANXA1 AOAH APBA2 ARHGAP12 ARHGAP5 ASTL AUTS2 AXIN2 B3GNT7 BACH2 BAIAP3 BBS2 BCL2A1 BCL6 BCL9L BCORL1 BEX2 BEX5 BNIP3 BRDT BTBD19 BTG2 C17orf107 C1orf162 C1orf21 C3AR1 C3orf18 C8orf88 C9orf72 CACNA2D2 CAMK1D CAMK2G CAMK2N1 CCDC112 CCR4 CCR6 CCR7 CCR8 CD160 CD300A CD40 CD40LG CD5 CD55 CDKN1C CDKN2D CFAP210 CFH CITED4 CKAP4 CLCF1 CLU CLYBL CMTM8 COL6A2 CPQ CRIP2 CTH CTSF CUX1 CX3CR1 CXCL16 CXCR5 CYB561 CYSLTR2 DCBLD1 DENND11 DENND5A DET1 DGKD DHCR7 DHRS3 DKK3 DNAI3 DOCK9 DPEP2 DPP4 DRC2 DRC9 DSE DUSP6 DUSP8 EGR1 ELL2 ENC1 ENPP4 ENPP5 EPHA1 EPHA4 ERGIC1 ERN1 ESM1 ETV3 EXOC6B F11R FADS3 FAM117B FAM169A FAM177A1 FBLN5 FBP1 FBXL16 FCGR3A FCGR3B FCHO2 FCRL6 FER FEZ1 FGF9 FGFBP2 FGR FHL1 FLOT1 FNIP2 FOS FOSB FSCN1 FTH1 FXYD7 GADD45B GALNT3 GATA6 GCSAM GDPD5 GFPT2 GKAP1 GLB1L3 GLUL GNAQ GPR132 GPR160 GPR183 GPR27 GPR35 GSAP GTSF1 H2AC18 H2AC19 H2AC8 H2BC18 H2BC21 HHAT HMGN5 HOMER1 HOOK1 HSBP1L1 ICAM2 ID1 IER2 IFIT2 IFNGR1 IFNGR2 IGFBP3 IGFBP4 IL12A IL12RB2 IL15 IL18BP IL2 IL23R IL24 IL5RA IL7R IMMP2L IPO4 IRF2BPL IRGM ITGA5 ITGA6 ITGAM JAM3 JAZF1 KCNA3 KIR2DL3 KIR3DL2 KLF16 KLF2 KLF3 KLRF1 KLRG1 KRT72 KRTAP16-1 LAIR1 LDLRAP1 LEF1 LGR6 LMNA LPAR6 LPGAT1 LRATD2 LRIG1 LSR LTB LYAR LYN LYPD3 MAFF MATK MB21D2 MBOAT1 MBP ME1 MGAT5 MID2 MIDN MPP7 MS4A1 MXI1 MYADM MYBL1 MYC MYO6 N4BP3 NAP1L3 NBPF1 NCAM1 NCF1 NCKAP5L NCR1 NDRG2 NEO1 NETO2 NFIA NHSL2 NKX3-1 NME4 NR3C2 NRIP3 NT5DC3 NT5E NTN4 NUGGC ORM2 P2RY8 PACSIN1 PATL2 PDE8A PDGFD PDLIM1 PDZD4 PEG10 PELI2 PHLDB3 PIAS2 PIK3R1 PKIG PLAC8 PLAUR PLCG2 PLCL1 PLEK PLEKHA8 PLEKHG3 PLK3 PLXDC1 PLXND1 POU6F1 PPP1R13B PPP1R3B PRKCI PRR7 PSEN2 PSTPIP2 PTGDR PTGDS PTGER2 PTPRM PWP2 PXN PYROXD2 PZP RAB11FIP5 RAB20 RAB27B RADX RAP1GAP2 RAP2B RARA RARG RASA3 RASGRF2 RASGRP2 RASSF3 RAVER2 RCBTB2 RHOQ RIMKLB RIPK2 RNF130 RNF144A RORA RRAGD RREB1 RUNX3 S100B S1PR1 S1PR5 SATB1 SAV1 SC5D SELL SEMA4C SERPINB6 SERPINI1 SESN1 SETD7 SGCE SGK3 SH2B3 SH2D3A SH3BP5 SH3TC1 SH3YL1 SIPA1L2 SKAP2 SKIL SLC12A7 SLC25A23 SLC25A4 SLC29A2 SLC2A3 SLC39A10 SLC44A1 SLC4A4 SLCO3A1 SLFN11 SMAGP SMIM14 SNX24 SOCS2 SOCS3 SORBS3 SORL1 SPINK2 SPINT2 SPON2 SSBP2 SSH2 SSX2IP ST8SIA6 STAT4 STK38 STX3 SVIL SWAP70 SYNGR1 SYNM SYPL1 TAF4B TAFA1 TAGLN TAMALIN TBC1D32 TC2N TCF7 TCF7L2 TES TGFA TGFB1 TGFBR1 TGFBR3 THAP9 THEM4 TIMP1 TIPARP TJP3 TKTL1 TLE1 TLE4 TMCC3 TMEM150A TMEM38B TMEM63A TNF TNFSF14 TNRC6C TPD52 TPRG1 TRABD2A TRAM2 TSC22D2 TSHZ1 TTYH2 TUBA4B TUBB4A TXK TYROBP USP53 UST VCL WNT1 WNT10B WNT11 WNT7A YBX3 YES1 YPEL4 ZBTB10 ZBTB18 ZCCHC14 ZFP36 ZHX2 ZMAT1 ZNF165 ZNF276 ZNF296 ZNF365 ZNF540 ZNF711

Column: mmc5.xlsx-JR_published_signatures-Unnamed_8
Caption: al., 2021 and are likely tumor-reactive (Duhen et al., 2018; Simoni et al., 2018) (**Table S5**)  Table S5. List of genes in T cell-specific expression signatures, related to Figure 6
Genes (58): ACVR1C ALOX12 BAG2 CABLES1 CISH CX3CR1 DAB2IP EGLN3 EGR1 FADD FLRT2 FOXC1 FOXD2 GADD45B GAS1 GAS2 GDF9 GZMA GZMB HOMEZ HOXB2 IL12RB2 INSM2 ITGA1 ITGAD ITGAM ITGB6 JUND KLRG1 LDB2 LHX9 MAPK13 MAPK6 MET MST1R MSX2 NHLH2 NPAS3 NTF3 PDGFC PDK4 PIP5KL1 RYBP SCGB3A1 SHH SIX6 SMAD6 SNRK SOX7 SP3 SPIB TBPL2 TGFA WNT2B YAP1 YES1 ZEB2 ZSCAN2

Column: mmc5.xlsx-JR_published_signatures-Unnamed_9
Caption: al., 2021 and are likely tumor-reactive (Duhen et al., 2018; Simoni et al., 2018) (**Table S5**)  Table S5. List of genes in T cell-specific expression signatures, related to Figure 6
Genes (77): ASPM BCAT1 BIRC5 CASP3 CBX5 CD200 CDC20 CDCA2 CDCA3 CENPA CENPK CHAF1A CHEK1 CHST2 CKS1B CLSPN ENDOD1 FIGNL1 FOXM1 GPD2 GTSE1 H1-1 H1-4 H1-5 H2AC11 H2AC12 H2AC15 H2AC20 H2AC21 H2AC4 H2AC7 H2BC11 H2BC12 H2BC14 H2BC15 H2BC3 H2BC9 H3C1 H3C4 H3C6 H4C12 H4C2 H4C3 H4C6 H4C9 IFNG IKZF2 IRF8 KIF11 KIF15 KIF22 LIG1 LMNB1 MAD2L1 MCM5 MCM6 NCAPD2 NCAPG2 NRN1 NRP1 PLK1 PSAT1 PTMS RAD51 RILPL2 RRM1 RRM2 SLCO4A1 STMN1 TACC3 TFDP1 TK1 TNFRSF9 TOP2A TPI1 TPX2 UHRF1

Column: mmc5.xlsx-JR_published_signatures-Unnamed_10
Caption: al., 2021 and are likely tumor-reactive (Duhen et al., 2018; Simoni et al., 2018) (**Table S5**)  Table S5. List of genes in T cell-specific expression signatures, related to Figure 6
Genes (162): ABI2 ACOT7 AFMID AIFM2 AIM2 AKAP9 AKNA AKTIP AMIGO1 ANKRD40 ANXA2 APAF1 ARHGAP17 ARID3A ARL5A ARSB ASAH1 ASB2 ASXL2 ATP2B1 ATP2B4 ATPAF2 BCL2L1 CASP4 CCL3 CCL4 CCND3 CCNG1 CD200R1 CD244 CD300A CD86 CD8A CDH1 CERKL CERT1 CHST11 CHSY1 CNOT2 CPOX CTSB CTSD CTSW CXCR6 DAPK2 DDX17 DDX3Y EAF2 EHD4 EI24 ELL3 F2R FCER1G FGFR1 FGL2 FNBP1 FOXN3 FRYL FYN FZD5 GAS7 GCNT1 GIMAP4 GIMAP5 GIMAP7 GLP1R GLRX GNG2 GPR171 GRN HCLS1 HHEX HSD3B2 IFITM3 IFNGR1 IFNGR2 IL10RB IL12RB2 IRF5 ITGA4 ITGB2 KCNK5 KCTD12 KIF5C KLRK1 LAT2 LAX1 LITAF LRRK1 MAPK15 MCAM MED13 MMD MPV17 MYADM MYO1F MYO6 NAPSA NCALD NIBAN1 NKG7 NR4A2 OPN1SW OPRL1 ORM2 OSBPL3 PIK3AP1 PIK3R1 PLEK PPM1J PPP3CA PRF1 PRR13 PTPN22 PTPN4 PTPRJ PTRH2 PUM2 R3HDM1 RAB19 RAB27A RAB8B RABGAP1L RGS1 RGS3 RHBDL2 RNF11 RUNX2 SERINC3 SFI1 SH2D2A SLA SLAMF7 SLC35F4 SMPDL3A SNAPC3 SNX10 SNX14 SNX18 SPC24 SPRY2 SRGN ST3GAL6 ST8SIA4 SWAP70 SYNC TAPBP TBC1D5 TM6SF1 TMEM126A TMEM154 TMEM38B TRAF5 TRAT1 TTLL1 TTPAL TYROBP UBASH3B XCL1 ZBTB2 ZCCHC18 ZXDA

Column: mmc5.xlsx-JR_published_signatures-Unnamed_11
Caption: al., 2021 and are likely tumor-reactive (Duhen et al., 2018; Simoni et al., 2018) (**Table S5**)  Table S5. List of genes in T cell-specific expression signatures, related to Figure 6
Genes (608): ABI3 ABLIM1 ABTB2 ABTB3 ACP5 ACSS1 ACSS2 ACTN1 ACTN2 ADD1 ADD3 ADRB2 AFF1 AGTRAP AKAP9 ALDH6A1 ALG11 ALKBH4 ALS2CL AMIGO2 AMPD1 ANKRD10 ANP32A AP3M2 AQP3 ARHGAP15 ARHGAP4 ARHGDIB ARHGEF1 ARHGEF18 ARID5A ARL5C ARL6IP5 ARL8A ARMC7 ARRB2 ARRDC3 ASB13 ASB8 ASPM ATAD1 ATG2B ATOX1 ATP10D ATP1B1 ATP6V1D AXIN2 B2M B3GALT4 B4GALT1 BBC3 BBS9 BCAT1 BCL11B BCLAF1 BET1L BIRC2 BIRC5 BRD2 BTG1 BTG2 CALCOCO1 CALCRL CAPN1 CASP3 CBX4 CBX5 CCND3 CCR9 CD2 CD200 CD226 CD247 CD3D CD3G CD47 CD52 CD53 CD6 CD69 CD81 CD96 CDC20 CDC42SE1 CDC42SE2 CDCA2 CDCA3 CDIPT CDK2AP2 CDK5R1 CDKN1B CDKN2D CELSR1 CENPA CENPK CEP120 CEP97 CFL1 CHAF1A CHEK1 CHMP1B CHST10 CHST2 CIB1 CKS1B CLEC2D CLK1 CLK4 CLSPN CMTM6 CNGA1 CNP CNR2 COMMD8 COX7A2L CREBL2 CRLF3 CTDSP2 CTPS2 CTSS CXCR4 CYB561D1 CYTIP DAD1 DAG1 DAPL1 DBP DCTN6 DDX5 DDX6 DEDD2 DGKA DNTT DPH5 DPM3 DSE DTX2 DUSP10 DUSP7 DYRK2 DZIP1 EDEM1 EEIG1 EHD3 EIF4A2 ELF1 ELF2 ELK4 ELMO1 EMP3 ENC1 ENDOD1 ENTPD5 EPC1 EPSTI1 ETS1 ETS2 EVL F2RL1 FAS FBXL12 FBXL14 FBXO28 FBXO32 FCGRT FCHSD2 FGF13 FIGNL1 FLOT1 FNTB FOXK1 FOXM1 FOXO1 FOXP1 FRAT2 FXYD5 GADD45G GALNT10 GALNT6 GATAD2B GBP2 GGT1 GLIPR2 GLUL GLYCTK GNA13 GPBP1L1 GPD2 GPR146 GPR18 GPRASP3 GRAP2 GTPBP2 GTSE1 H1-1 H1-4 H1-5 H2AC11 H2AC12 H2AC15 H2AC20 H2AC21 H2AC4 H2AC7 H2BC11 H2BC12 H2BC14 H2BC15 H2BC21 H2BC3 H2BC9 H3C1 H3C4 H3C6 H4C12 H4C2 H4C3 H4C6 H4C9 HAAO HACL2 HBP1 HCST HDAC2 HDAC7 HDLBP HERC3 HERPUD1 HIGD2A HINT2 HIPK1 HMG20A HPCAL1 HSD11B1 HSD17B7 HSDL1 HUWE1 HVCN1 ICAM2 ID3 IDH2 IDS IER3 IER3IP1 IER5 IFIT2 IFIT3 IFNG IFNGR2 IFRD1 IFT80 IGFBP4 IKZF2 IL16 IL17RA IL21R IL2RG IL6ST IMP3 INSIG1 IRF1 IRF2BP1 IRF8 IRF9 ISCU ITGAE ITK ITM2B ITPRIP JAK1 JAKMIP1 JMY KBTBD2 KCNA2 KCNAB2 KCTD2 KIF11 KIF15 KIF1B KIF21B KIF22 KLF13 KLF6 KLF7 KLHL24 KLHL6 KLK8 KLRD1 KPNA4 KRAS KTI12 LAMP1 LAT LBH LCK LDB1 LEPROTL1 LFNG LGALS9 LIG1 LIMD2 LIMK1 LIN7C LLGL1 LMNB1 LMO4 LRP12 LTA LTV1 LYPD6B LYSMD1 MAD2L1 MADD MAF1 MAP1LC3B MAP3K3 MAPK9 MARK2 MBNL1 MBOAT1 MBP MCL1 MCM5 MCM6 MDM2 METTL9 MFGE8 MFNG MGST2 MIDN MORC3 MRPL30 MSH6 MSN MTSS1 MYSM1 N4BP2 NAPG NCAPD2 NCAPG2 NEU1 NFATC2 NFE2L2 NHERF1 NME7 NOL6 NOTCH1 NPC2 NR1D2 NRN1 NRP1 NTRK3 NUCB2 OAS3 ORAI2 OSBPL8 OXR1 P2RY10 P2RY14 PACS1 PACS2 PACSIN1 PAFAH1B1 PAG1 PAOX PARP6 PARP8 PBRM1 PCMTD2 PDCD4 PDE3B PDE4D PDK1 PDLIM4 PDRG1 PECAM1 PELI1 PFDN5 PGS1 PHC2 PHF2 PIAS1 PIGA PIGP PIK3CD PIK3IP1 PIP4K2A PIP5K1A PJA2 PLAC8 PLCB2 PLEKHM1 PLK1 PNPLA8 PNPO PNRC2 PODNL1 PPTC7 PRKACB PRKCB PRKCQ PRKD2 PRKD3 PSAP PSAT1 PSMB10 PTMS PTPN18 PTTG1IP QTRT1 RAB3IP RAB6B RAB8A RABAC1 RABGAP1 RAD51 RAMP1 RAP2B RAPGEF4 RAPGEF6 RASGRP1 RASGRP2 RASL11B RASSF2 RASSF3 RASSF5 RBBP6 RBM38 RCAN3 RCSD1 RELL1 RFX1 RGS10 RGS19 RHOA RHOBTB2 RILPL2 RNASEK RNF103 RNF145 RNF167 RNF181 RNF34 RNF38 RNF44 RNF6 RNPEPL1 RPP21 RRAGA RRAS2 RREB1 RRM1 RRM2 RRM2B RSAD2 RTN4RL1 RXRB SAMD9L SBF1 SCML4 SCN2B SCP2 SEC22C SELPLG SEMA4A SEMA4F SENP7 SERTAD2 SESN1 SETD1B SETD7 SETX SFXN3 SGK3 SH3BP5 SH3KBP1 SIDT1 SIPA1L1 SIT1 SKIL SLAMF6 SLC11A2 SLC12A7 SLC14A1 SLC2A9 SLC30A4 SLC35B3 SLC3A2 SLC43A2 SLC44A2 SLC6A19 SLCO3A1 SLCO4A1 SMAD1 SMAD7 SMAP2 SMARCA2 SMPD1 SNRK SOCS3 SP100 SPATA6 SPECC1L SPINT2 SREBF2 SRPK1 SSBP2 ST3GAL1 ST8SIA1 STAT5A STAT5B STK10 STK38 STK4 STMN1 STT3B SURF4 TACC3 TAGAP TAPT1 TAX1BP1 TBCEL TBL1X TBXA2R TCP11L2 TEC TESC TEX261 TFDP1 TGFBR1 TGFBR2 TGFBR3 THADA THY1 TIGD2 TIMP2 TIPE2 TK1 TK2 TLE4 TLE5 TMEM108 TMEM209 TMEM59 TMEM63A TMEM71 TMEM9B TMIE TMOD3 TMSB10 TNFRSF9 TNRC6C TOMM7 TOP2A TOP2B TPCN1 TPI1 TPT1 TPX2 TRAF6 TRAK2 TRAM1 TRAPPC4 TRAT1 TREML2 TRIB2 TRIM21 TRIM65 TSC22D3 TSPAN13 TSPAN32 TTC3 TTYH3 TUBB2A TUBB2B TXK TXNDC15 TXNIP UBE2D3 UHRF1 USE1 USP18 USP22 USP3 USPL1 VAMP4 VANGL2 VEZF1 VPS28 WASL WBP2 WDR44 WDR45 WRN XKRX XRN2 YPEL3 YTHDF3 ZBP1 ZBTB33 ZBTB44 ZBTB6 ZFAND3 ZFP36 ZKSCAN3 ZNRF2 ZSCAN12 ZYG11B

Column: mmc5.xlsx-JR_published_signatures-Unnamed_12
Caption: al., 2021 and are likely tumor-reactive (Duhen et al., 2018; Simoni et al., 2018) (**Table S5**)  Table S5. List of genes in T cell-specific expression signatures, related to Figure 6
Genes (25): BCL6 CCR6 CD28 CXCL10 CXCL11 CXCR3 CXCR4 CXCR5 ICOS ID3 IL2 IL7R KIT LEF1 PLAGL1 PRICKLE1 SELL TCF7 TLR1 TLR3 TLR7 TNF TNFRSF14 TNFRSF4 XCL1

Column: mmc5.xlsx-JR_published_signatures-Unnamed_13
Caption: al., 2021 and are likely tumor-reactive (Duhen et al., 2018; Simoni et al., 2018) (**Table S5**)  Table S5. List of genes in T cell-specific expression signatures, related to Figure 6
Genes (19): BACH2 BCL6 CCR7 CD28 CXCL10 CXCR5 HIF1A ICOS ID3 IL2 IL7R LEF1 NFKB1 SATB1 SELL TCF7 TNF TOX XCL1

Column: mmc5.xlsx-JR_published_signatures-Unnamed_14
Caption: al., 2021 and are likely tumor-reactive (Duhen et al., 2018; Simoni et al., 2018) (**Table S5**)  Table S5. List of genes in T cell-specific expression signatures, related to Figure 6
Genes (707): AAMDC ABCB7 ABCG1 ABT1 ACAD8 ACADM ACAT2 ACO1 ACOT7 ACTR1A ACTR6 ADA ADARB1 ADK ADNP AGL AIF1 AIM2 AK9 AKAP8L AKIRIN2 ALG11 ALG8 AMBRA1 AMN1 ANAPC13 ANGPT2 ANKDD1A ANKH ANKIB1 ANP32A AP1S3 AP3S2 AP5S1 ARAF ARCN1 ARHGAP1 ARHGAP21 ARHGAP27 ARHGEF9 ARL1 ARL16 ARL3 ARMCX4 ARNT ARPIN-AP3S2 ASH2L ATG2A ATP2C1 ATP6V0A2 ATP6V0E2 ATPAF1 ATXN2 BAG4 BBS7 BCAS4 BCL6 BICD2 BLOC1S5 BLTP2 BLVRA BMPR1A BOD1 BRIP1 BSCL2 C1orf50 C2CD3 C4orf46 CAMKK2 CARHSP1 CASP2 CASS4 CBLL1 CCDC127 CCDC141 CCR5 CD200R1 CD28 CD2AP CD2BP2 CD38 CDADC1 CDCA7 CDK16 CDK4 CDK5RAP1 CDR2 CENPF CEP120 CEP20 CEP250 CEP43 CEP76 CEP83 CEP89 CFAP36 CHAF1B CHCHD5 CHEK1 CHID1 CHMP7 CHTOP CIITA CILK1 CKAP5 CKS1B CLEC16A CLIC5 CLPX CMTM6 CNN2 CNOT6 COA3 COMMD2 COMMD8 COPS8 COQ10A COQ6 CORO2A COX11 CPNE2 CPSF6 CRLF3 CRYZ CRYZL1 CTPS1 CTSB CUBN CXCL13 CXorf38 CYB5D2 CYB5R4 CYTH3 DCAF17 DCUN1D4 DCUN1D5 DDX10 DDX47 DDX50 DDX59 DDX60 DGCR6 DGKQ DHRSX DHX57 DIABLO DLG3 DLK2 DMD DNASE2 DNMT3A DOCK7 DRC9 DTNBP1 DTWD1 DYNLT2B EBLN2 EBNA1BP2 EFTUD2 EIF2AK3 EIF4EBP1 EIF4ENIF1 EIF5A2 ELAC2 ELL ELOF1 EMC1 EMILIN2 ENO2 ENOPH1 ENSA EOLA2 EPS8L2 EPSTI1 ERCC8 ERGIC3 ERP44 ESD ETV7 EXT2 EXTL3 FAM117B FAM120A FAM177A1 FAM193B FAM76B FANCD2 FANCF FANCI FARP2 FAS FASTKD1 FASTKD5 FBXL20 FBXL5 FBXO6 FCF1 FCHSD1 FIRRM FKBP1C FLOT1 FMNL3 FOXN3 FUCA2 FUOM GAA GADD45G GADL1 GAN GBF1 GBP4 GCAT GCLC GFER GINM1 GLDC GLMN GNL2 GOSR2 GOT2 GPR174 GPS1 GTF2H2 GTF2H2C GTPBP4 GUSB H2AC11 H2AC6 HACD4 HARBI1 HARS1 HAT1 HAUS2 HAUS4 HAUS8 HDDC3 HDIP1 HELB HERC3 HEXA HEXD HIVEP1 HLA-DMB HLA-DOA HLA-DQB1 HLA-DQB2 HLCS HMGN4 HMGXB4 HNRNPLL HPSE HSPBAP1 HSPE1-MOB4 HVCN1 HYCC1 ICOS IDH3B IFI27L1 IFI44L IFT22 IFT27 IFT38 IGFBP7 IKZF3 IL10 IL15RA IL17RA IL27RA ILK INPP5B IQCE IRAK1BP1 IRF5 ISOC1 ITFG1 ITPRIPL1 JAGN1 JMJD8 KCNMB3 KCTD18 KCTD20 KCTD21 KCTD7 KDM1A KHDC1 KIAA0825 KIF21B KIF23 KIF3B KIN KLC4 KLF11 KMT5C L3MBTL3 LANCL1 LARP1B LASP1NB LEO1 LIMS1 LIN7C LIPT1 LMBR1 LMBRD2 LRRN3 LSM1 MAMDC4 MAML2 MAN2A2 MAP1LC3A MAP3K5 MAP3K9 MAPK13 MAPK3 MARK2 MBOAT7 MCCC2 MCM4 MCM6 MCM8 MCTP1 MED27 MED8 METTL5 METTL6 METTL8 MFNG MFSD11 MICA MICAL2 MIDEAS MIMS2 MLF2 MLH1 MLLT3 MMAA MMD MMS22L MORC3 MPDU1 MPLKIP MPV17 MR1 MRPL16 MRPL2 MRPL3 MRPL42 MRPL48 MRPL50 MRPS16 MRPS35 MRS2 MSANTD4 MTFP1 MTFR1L MTHFR MX2 MYB MYO7A MZT2A NAA30 NAAA NAF1 NASP NCF1 NDE1 NDST2 NDUFAF5 NICN1 NINJ2 NMD3 NME4 NOL9 NOP16 NPIPB15 NQO2 NUDCD1 NUDT19 NUDT5 NUMB NUP188 NUP37 NUP43 NUP98 OAS3 OGG1 ORAI1 P4HTM PAAF1 PABIR1 PAF1 PAFAH1B3 PAPOLG PARP9 PASK PCID2 PCK2 PDCL PDHB PDXP PEMT PER2 PFKFB3 PHACTR2 PHF12 PHKG2 PIGA PIGF PIGX PIGY PIK3IP1 PLA2G12A PLA2G6 PLAA PLBD2 PLEKHG2 PLGRKT PLPP1 PMPCA POC1B POLR1C POLR2E POLR3C POMZP3 POU2F1 PPM1M PPP1R8 PPP2R3B PPP3R1 PPP6C PQBP1 PRDX6 PREP PRIM2 PRIMPOL PRKAR1B PRKCD PROSER1 PRPS1 PRR11 PRRC2A PSMD5 PSME3 PTPN9 PTPRK PUSL1 QNG1 QSOX1 R3HDM1 RAB11FIP2 RAB3IP RABEPK RABGGTB RAD17 RAD51C RAD51D RAPGEF1 RARA RASSF2 RBM48 RCN2 RCSD1 RDH11 RELT RFWD3 RGL4 RHNO1 RILPL2 RNF10 RNF170 RNF220 RP2 RPH3AL RPP14 RPP21 RPUSD4 RUNDC1 RUNX2 S100PBP SCAMP3 SCARB2 SCCPDH SCO1 SCRN2 SCUBE1 SDE2 SEC23IP SEC24A SEC24D SEMA7A SETD4 SETD6 SFMBT1 SH3BP2 SHCBP1 SHPK SIMC1 SIRPB1 SIRT5 SLA2 SLC17A5 SLC20A2 SLC25A12 SLC25A16 SLC35B1 SLC35B4 SLC35D1 SLC38A12 SLC39A4 SLC39A6 SLC41A1 SLC4A2 SLC50A1 SLC66A1 SLC66A2 SLC67A1 SLC9A1 SLC9A6 SLC9B2 SMAGP SMIM13 SMIM14 SMIM7 SMIM8 SMPD4 SMS SNAP29 SNAPC2 SNAPC3 SNIP1 SNX19 SNX30 SPATA2 SPNS3 SPRING1 SPSB1 SSH1 ST7L ST8SIA1 STK25 STK33 STK38L STPG1 STRN4 STX10 STX16 STX17 STX5 STX7 STYXL1 SUPT16H SVBP SYCE1L SYNJ1 SYT11 SYVN1 SZRD1 TADA2B TANGO2 TATDN2 TBC1D1 TBC1D23 TBCCD1 TCF12 TCP11L1 TENM1 TEX264 TEX30 TFDP1 TFIP11 TGIF1 THOC5 TIAM1 TIAM2 TIMM21 TIMM50 TKT TLK1 TM2D1 TM2D3 TMED3 TMEM106C TMEM116 TMEM120A TMEM127 TMEM135 TMEM140 TMEM168 TMEM185A TMEM200A TMEM216 TMEM238 TMEM68 TMEM87B TNFSF4 TNKS TOR1AIP1 TOR1AIP2 TP53INP2 TPX2 TRAF4 TRAF6 TRAPPC12 TRAPPC6B TRIM35 TRIM66 TRIM69 TRIOBP TRMT5 TSHZ2 TTC31 TTPAL TVP23C TWF2 TWSG1 TYW3 UBAC1 UBE2I UBFD1 UBQLN2 UBXN2A UCHL3 UNC80 UPF1 UQCRC1 USP33 USP37 UTP14C UTP18 UXS1 VCF1 VCF2 VEGFB VHL VMA12 VPS51 VPS53 VRK3 WDFY1 WDR11 WDR18 WDR55 WDR6 WDR73 WEE1 XPO7 XPOT YARS2 YIPF5 YIPF6 YJU2B ZBED11 ZBED4 ZBTB17 ZBTB25 ZCCHC4 ZDHHC13 ZDHHC18 ZDHHC24 ZDHHC6 ZFAND2B ZFAND4 ZFP82 ZFYVE19 ZFYVE21 ZHX3 ZMAT5 ZMIZ1 ZMPSTE24 ZNF101 ZNF106 ZNF117 ZNF121 ZNF18 ZNF195 ZNF200 ZNF234 ZNF248 ZNF260 ZNF320 ZNF345 ZNF346 ZNF367 ZNF43 ZNF486 ZNF493 ZNF511 ZNF528 ZNF546 ZNF551 ZNF574 ZNF586 ZNF623 ZNF664 ZNF669 ZNF683 ZNF721 ZNF827 ZNF84 ZNF843 ZNF846 ZNF85 ZNF92 ZNF93 ZNG1B ZNHIT3 ZPR1 ZWILCH
